Source: Rummagene, which extracts columns of genes from supplementary tables. Genes are given as human symbols even where the study used another organism, and not in the table's order.

Genes (520): TCP1, TUBB4B, COX7A1, HNRNPH1, MTERF3, EXD2, FTCD, TARDBP, DNAI1, RANBP3, PSMB2, SCAPER, QRICH2, NR3C2, UBL5, NEFM, SFPQ, SAP130, SETDB1, CDC20, PRC1, ACTA2, PSMD3, DKC1, STT3A, IGFBP7, CSTF3, PITX3, TBL1XR1, ALDH1L2, DERL1, RPL32, CDC5L, EIF4E2, RPS17, AGMO, KLHL20, PGK1, HGD, PIK3CA, AMFR, KCTD10, UBA1, GULP1, GTPBP4, TOP2A, ZMAT5, IPO4, SNRPA, NAXD, SAE1, DPP8, STX5, RAB1A, SNRPE, ARHGAP19, SERPINB11, ACAA2, GCC1, OLA1, NUP35, FUS, ERGIC1, SEC13, RPL28, ASS1, RNF126, RAB6A, CLVS2, EIF3D, ATP6V0E2, FIS1, XPO7, SLC5A12, DLAT, GID8, SLPI, FLNA, PRCP, PABPC4, ATP5PD, TRIM71, CYP21A2, APPL1, CCNO, COPS5, DDX17, CTSK, MLC1, KIRREL2, DGAT1, SREBF1, HELLS, SMYD3, CYP2U1, SARDH, TNPO1, ATP6V1B2, CDCA7L, DDX6, BIRC2, BICC1, ZMPSTE24, ODR4, PARP2, VPS29, RPS25, ACTA1, FH, TK1, KPNB1, RSPRY1, NEK4, AK1, ATP5F1A, CMTM4, HAL, GLUL, MDH1, THOC7, GAPDH, MYCN, RACK1, SEC61G, GTSF1, UBE2H, MMEL1, NBL1, RPS27A, SEC24B, CS, RIOK2, EEF2, SPARC, GM2A, ANKRD13D, FEM1B, UBE2Q2, DDX39A, PCNA, UBA52, TMBIM6, CRAT, ALPL, TRMT112, EFTUD2, PSME3, KLKB1, EIF4E3, FAH, CLYBL, G6PC2, KPNA2, ZDHHC6, BHMT, POLR2G, SEC61B, SLC37A2, SND1, SARNP, BCO1, RPS10, SPCS2, PDZRN4, TPR, CTSL, TALDO1, CCT2, NEDD8, SMARCD1, GSTZ1, SELENOF, PSMD2, NDUFS1, EIF3M, SLC8A1, CDK10, SLC25A38, FKBP14, SLC17A5, POMT2, MELK, WDR77, UBE2B, CDK3, ANK2, RPL22L1, TNKS2, PSMA3, GABARAP, SSR4, H1-0, PTCHD3, COMMD10, ACTB, ATP6V1A, PRMT1, APOD, SRSF1, DDOST, H4C1, RPS7, PEX13, CNOT2, AHSA1, VPS4A, SMURF2, SNAI2, CSE1L, PFDN4, AKIRIN2, RNPS1, PSMA4, SF3A2, APEX1, RPL10, LARP4, ANAPC10, CD63, SPINT2, PHPT1, FSTL1, ACBD3, SMYD4, PSMC1, PTPN5, CKMT1A, BCKDHA, TUBA3C, PSMB3, MIPEP, CTSB, JMJD6, SSR3, LIN28A, PCK2, RPL9, INTS12, COPB1, LSM14A, SLC25A30, COL14A1, RPL4, TRNAU1AP, SOCS6, RPS14, KIF23, SRP14, SKIC8, CCNB1, NUDT22, RPS8, PTP4A1, RBL1, RPL13A, RPN2, RPE, ETFA, PSMB5, HEXB, DDB1, AURKA, TUBA1C, RPL7, CRABP2, PI4KB, PPP4R3B, HOXB7, IGF2R, PSMD1, NUP153, RPA2, HDC, RPL35, MTTP, NOP56, RPS18, NUP50, CCT6A, ILF2, ALDH7A1, EMG1, ARCN1, RPL15, FLOT2, ABCF2, OTUD5, ACCS, MAT2A, CALM2, PRPF3, MTMR14, CWC15, PLOD2, TMEM259, AAAS, RPL23A, NUTF2, DDX39B, EIF2S3, EIF3C, ATP10D, RPS3, MCM2, SURF4, GRP, PPAT, RPL24, MCM5, ACADL, GPX3, IFI30, PITX2, DUSP10, NAP1L1, OTOGL, RLBP1, WSB1, ACMSD, PLA2G15, YAP1, GMNN, RPL7A, YWHAE, TIPRL, VRK1, CALR, PRPF19, FARSA, WBP2NL, ELOC, TPT1, SMC3, BUB3, MOSPD1, KITLG, DAD1, CAPRIN1, RPLP1, CAPZB, RIOK3, IFRD1, UPRT, NUP155, POMT1, PLBD2, PLK1, PRG4, PDCD6IP, PIM1, RPS9, VBP1, ADH5, GCH1, JUN, RANBP1, RPS6, TGM1, EIF3A, CSNK2B, ATP6V1F, ARRB1, DDA1, TARS1, ARX, GHITM, EPHX1, SEPHS1, SNRPD3, POLDIP3, EEF1A2, PPP2CA, SF3A1, VCPKMT, CCT3, ATP6AP2, CCT4, CNBP, PRKAR1B, ALYREF, VAMP2, PIPOX, CRY1, POLR3H, PUM2, TRAK1, METTL27, MCOLN3, SLC35B4, SLC13A3, NTNG1, FGD6, ATG7, ACO2, EIF4A3, TIGD1, ORC3, RDX, PRDX6, HACL1, HSP90B1, RPS19, RPL29, HINT1, EIF3B, SMAD5, MED14, SDCBP, KPTN, ACSS2, CACYBP, RPL5, HSPA8, CCT5, RPL18A, TNPO3, SLC25A3, COPE, TBP, SDHC, CDC25B, TUBB2A, H3-3A, RPLP0, PBLD, POMP, RANBP9, USP10, OGA, TCERG1, HPD, YWHAZ, PSMD8, ARRB2, PDCD4, ANXA3, SEC24C, CDC42, DHRS11, REEP5, PDSS2, ACTC1, HNRNPK, RAD51C, RPL10L, PPP4R1, LYPLA1, CUEDC2, TUBB, ID1, CDCA3, NOP58, PCID2, SEH1L, CLSTN1, SF3B5, RPSA, ACTG1, SNX6, EIF4A2, ARIH1, RRM1, RPS23, GRINA, RPS16, ATP5F1B, EVX2, TIMM23, TPX2, DUT, UCHL3, RPS4X, NLRC5, AK2, FEM1C, GADL1, RPS2, SLC13A2, NDUFA13, FAU, SCPEP1, SLC15A4, UQCR10, COTL1, SPCS1, HSP90AA1, FEM1A, RPS24, DNAJA1, GPX1, CCNE1, RPS12, RPL36, RPL11, ALDH1B1, PSMC5, BTF3, AMDHD1, KTN1, RPS5, RHO, NAA50, PPM1B, WDR13, CTSC, EIF3K, ARIH2, EHD1, EIF6, WBP2, CDK2, POLR2L, DNAJC7, LIN7B, SSB, PAICS, RAN, RPL27, RPL3, GLUD1
Column: Table_2.xlsx-Sheet1-Unnamed_9
Caption: on the first day of embryonic development ( Figure 2 ; Supplemental Tables S1, **S2**)  Click here for additional data file

Genes (137): KDM5A, MTOR, ARSJ, SLC45A3, QARS1, CFAP58, VPS35, PSMB3, HSD17B12, MRPS10, ACTB, ARFGAP1, TBL1XR1, PLA2G15, KCTD15, UBE4B, MRI1, PNO1, ACLY, ACTR6, FEN1, LCMT1, PURA, NDUFAB1, AP4S1, UBE2G1, ATP6V1B2, IFT52, VMA22, PDCD4, VPS45, LUC7L, CASC3, DAD1, BRAF, CLCA1, EXOSC6, ST13, SSB, GALNT7, ZYG11B, XRCC6, RANBP17, UTP11, YIF1B, OSTF1, TUBGCP3, AP1M1, NUMB, CDC25B, ING4, H1-0, AHCY, API5, PEX13, RBX1, ALAD, PPP5C, MRPL37, IK, HSDL1, HOOK3, SNAI2, UCHL3, PDHA1, RPSA, EMC3, IFI30, PITRM1, ZFR, SND1, GEMIN5, UBL7, ABCD2, AAR2, VBP1, CSTF3, KIF3A, TOMM40, PRTN3, COPS4, UBE2J1, DDX24, ARIH2, ATP5F1B, METTL24, MED1, MTAP, ACADL, LMAN1, MZT1, ENGASE, SEPHS1, COA3, SLC39A11, USB1, SNRPD3, WBP2, DENR, MRPS23, ASH1L, INTS2, ID1, MCCC1, DHX15, COPS5, TSR1, SERPINI2, DHRS7, SQOR, TRAPPC2L, GNL3L, PSMB5, FEZ1, APEH, IST1, THOC6, CSRNP3, PUM2, TMLHE, LUC7L2, BRD7, PSME4, MBD1, NDUFV2, B4GAT1, NXF1, PRKACA, OLA1, VPS29, DMAP1, SARNP, HLF, SPC25, PRPF19, ZWILCH, RPL27
Column: Table_5.xlsx-Sheet1-Unnamed_11
Caption: sexes on each embryonic day sampled. We identified 329 genes ( Supplemental Tables S4, **S5**)  Click here for additional data file

Paper: PMC9767951
